Paper: PMC8969918
Source: Rummagene, which extracts columns of genes from supplementary tables. Genes are given as human symbols even where the study used another organism, and not in the table's order.

Column: ECE3-12-e8770.nxml--Mother
Caption: two litters were produced at 1‐year intervals, and one litter was produced at a **4**  Age of first litter, number of cubs per litter, interlitter interval, total cubs, total litters for monitored adult (≥4 years old) females, and mean annual fecundity rate of monitored adult female American black bears (Ursus americanus) on MPG Ranch during 2010–20202010F1F3F4F2F5F7F8F6F9F10F11F14Total cubs aTotal littersAdult females monitored bAnnual fecundity c
Genes (6): F3, F2, F11, F9, ATP5PF, F7

Column: ECE3-12-e8770.nxml--Bear_ID
Genes (9): ATP5PF, F3, F7, F11, F9, F5, F8, F10, F2
